Gene lists read by software from the paper's tables and supplementary files (Rummagene). Names were converted to human gene symbols, whatever the organism studied; row order is not kept.

Genes (29): CCL27 CCL15 CXCL10 CCL24 CXCL5 CXCL11 CCL17 CCL22 CCL19 CXCL2 CCL11 CXCL9 CCL25 CXCL13 CCL2 CXCL12 CX3CL1 CXCL16 CCL3 CCL20 CCL26 CCL1 CXCL6 CCL8 CCL23 CCL7 CCL13 CCL21 CXCL1
Column: v319.xml-TABLE_2-Cytokine

Genes (18): TSLP IL1B TNFSF13 IL4 IL2 CSF2 MMP2 MMP1 IL10 IL26 IFNL1 MMP3 TNFSF12 MIF TNFSF13B IL6 IL16 CXCL8
Column: v319.xml-TABLE_2-Cytokine_1

Paper: PMC10841083
